Paper: PMC8436508
Gene lists read by software from the paper's tables and supplementary files (Rummagene). Names were converted to human gene symbols, whatever the organism studied; row order is not kept.

Column: 12995_2021_Article_332.nxml--Gene
Caption: the TGF-β signaling pathway, and ECM receptor interaction signaling pathway from 1158 DEGs (Table **3**)  The screened 27 DEGs associated with lymphocyte oxidative stress state by GSEA analysis of NRF2. 27 key DEGs were identified from 1158 DEGs, which belong to the gene sets from GSH metabolism, the TGF-β signaling pathway, and ECM receptor interaction signaling pathwayGCLCTHBS1ITGA2BBMP6ZFYVE9ITGA2GP9ITGA4CD44SMURF1TGFB2GSTM4GCLMSDC4AGRNMAPK3ODC1ACVR1GP6LTBP1BMPR1BGSRSP1ITGB3GP1BAMGST3SRM
Genes (10): ALOX12, BMP4, CD44, GAPDH, GCLM, KEAP1, MAPK3, SMAD2, SMAD3, THBS1

Column: 12995_2021_Article_332.nxml--Gene_Symbol
Genes (27): ACVR1, AGRN, BMP6, BMPR1B, CD44, GCLC, GCLM, GP1BA, GP6, GP9, GSR, GSTM4, ITGA2, ITGA2B, ITGA4, ITGB3, LTBP1, MAPK3, MGST3, ODC1, SDC4, SMURF1, SP1, SRM, TGFB2, THBS1, ZFYVE9
